Gene lists read by software from the paper's tables and supplementary files (Rummagene). Names were converted to human gene symbols, whatever the organism studied; row order is not kept.

Genes (10): IL10, TNF, CCL2, IL5, IL4, IL13, IL6, IL17A, IL2, IL7
Column: v1.xml-Table_5-analyte

Paper: PMC4045114
